Paper: PMC8248364
Gene lists read by software from the paper's tables and supplementary files (Rummagene). Names were converted to human gene symbols, whatever the organism studied; row order is not kept.

Column: Data_Sheet_1.docx-0-Gene_Name
Caption: used in our in vitro experiments. The detailed experimental layout is depicted in the **Supplementary Figure 1**  Click here for additional data file
Genes (6): ATF6 DDIT3 EIF2AK3 ERN1 HSPA5 P2RX7
